Gene lists read by software from the paper's tables and supplementary files (Rummagene). Names were converted to human gene symbols, whatever the organism studied; row order is not kept.

Genes (60): CTSZ, POSTN, YWHAE, CALR, RPS3, PEPD, PCOLCE, LDHA, COL15A1, HTRA1, IGFBP5, PLEC, TNFRSF11B, CD44, FLNA, IL6, BGN, LAMA4, COL1A1, SPARC, SERPINE1, EMILIN1, TNC, SERPINH1, HNRNPA1, PCBP1, FN1, HNRNPA2B1, MXRA5, VIM, VCL, TIMP1, MMP1, FBLN1, COL5A2, PGD, THBS2, FLNC, SPON1, LAMB2, COL1A2, AEBP1, EFEMP2, FBLN2, LAMC1, COL12A1, PLOD1, LGALS1, ANXA2, SERPINE2, ENO1, CALD1, MMP3, FNDC1, HSP90AB1, CTSK, MFGE8, SFRP1, C1R, SERPINF1
Column: 41598_2024_59713_MOESM5_ESM.xlsx-clusters-protein_name

Genes (184): ILF3, ENPP2, PRDX6, H1-2, AEBP1, MARCKS, PSG5, MYH9, CAVIN1, LTF, COL3A1, PEPD, TGFB1, H1-5, TXNRD1, SERPINF1, MYL6, SERPINH1, RPLP0, DDX39A, QSOX1, CALR, POSTN, COPG1, CDH13, COL1A1, AFP, PTX3, ANXA2, GAA, POP1, FLRT2, SERPING1, PCOLCE, LMNA, CLU, SERPINE2, NID1, TNXB, PSG4, FBLN2, EFEMP2, CTSZ, IGFBP4, PLOD1, GAS6, TNC, C1R, SYNCRIP, PGD, FLNA, P4HB, COL5A2, TUBA1A, SRSF1, SPON1, ALB, MMP10, HTRA1, HSPG2, MX1, PENK, H4C6, KHSRP, SERPINB6, C3, CTSB, TGFBI, CTSF, HSP90AB1, RPS9, LOXL1, COL6A2, THBS2, CFH, TNFRSF11B, HNRNPC, AKR1C1, PCBP1, RAB5C, LAMB2, OMD, FKBP10, NAMPT, MMP1, BGN, NT5E, HADHA, TFRC, CALD1, CYB5R3, VCL, MXRA5, HNRNPD, DPYSL2, VCAN, CPE, FNDC1, NID2, MAN1A1, STAT1, PRELP, SFRP1, COL6A1, ISLR, CFL1, HNRNPA2B1, VIM, COL12A1, TNFAIP6, FN1, VPS35, TIMP1, ANGPT1, ATP5F1A, GSN, PLEC, LDHA, EDIL3, ITIH2, ACTB, GBE1, FBLN1, THBS1, ILF2, NUCLEOLIN, HBA2, MFGE8, WNT5A, PAM, UBA1, IGFBP5, MYOF, GAPDH, HNRNPK, HSPB1, HSPA9, ENO1, LGALS1, LOXL2, FSCN1, FMOD, COL8A1, NPTX1, CALU, CDH6, SERPINE1, PLTP, LAMC1, EMILIN1, LAMA4, EIF4A1, ATP5F1B, PXDN, HSPA8, CD44, RNH1, TGM2, MDK, APOL2, SOD3, IL6, CTSK, SPARC, LAMB1, LUM, DPP7, LTBP2, COL15A1, RPS3, COL1A2, GOT1, FLNC, CANX, PDCD1LG2, MFAP2, CKAP4, HNRNPA1, LOXL3, COL6A3, CCT3, SLC3A2, TUBB, YWHAE
Column: 41598_2024_59713_MOESM6_ESM.xlsx-string_MCL_clusters-Unnamed_4

Genes (145): CORO1C, GANAB, PKM, IGFBP5, SFRP1, C2, CALR, ENO1, CALD1, PLS3, LGALS1, HSPA5, POSTN, TNC, BAG2, LAMC1, ATP6AP2, PCOLCE, EMILIN1, COL12A1, CD44, MFGE8, HSPA9, CTSZ, IGFBP3, WNT5A, PSAT1, PPIA, FBLN1, ADH5, PLAU, SERPINH1, COL1A2, COL1A1, MMP1, CD109, GNAI2, CTHRC1, SERPINF1, DDX3X, HNRNPH1, SERPINE1, FNDC1, CAPN2, PHGDH, COL15A1, MYH9, TIMP1, LOX, AHNAK, RPS3A, EIF4A1, ANXA6, C1R, COL5A2, LAMA4, CLIC1, CCDC80, TGM2, BGN, CTSK, CFB, MMP2, SERPINE2, ISLR, HNRNPA1, PEPD, TUBA1A, HSP90AB1, HNRNPA2B1, MMP3, VDAC1, TLN1, ARPC1B, SPARC, LOXL2, GDI2, IL6, PLEC, ATP5F1A, PTGR1, COL3A1, VCL, RAB5C, HNRNPC, HNRNPR, FBLN2, PCBP1, FLNA, GAPDH, LAMB2, CAVIN1, ANXA2, BTD, ANGPTL2, PLOD1, CTSD, EFEMP2, HSPD1, HTRA1, RAB10, PGRMC2, SFRP2, FN1, WARS1, LDHA, TUBB, FST, EEF1G, IGFBP7, CCT5, HEXA, DPYSL3, THY1, VIM, SPON1, NID2, TGFB2, COL6A2, AHSG, LGALS3BP, THBS2, CAP1, LMNA, PRDX6, PLOD3, YWHAZ, IGFBP2, PLOD2, RACK1, TNFRSF11B, RNH1, PGD, ANXA5, ACTN4, HNRNPU, YWHAQ, ALB, FLNC, AEBP1, RPS3, MXRA5, CANX, VASN, YWHAE
Column: 41598_2024_59713_MOESM8_ESM.xlsx-string_MCL_clusters-Unnamed_4

Genes (181): ANXA11, RUVBL2, AKR7A2, ACTR3, PABPC4, BSG, ANPEP, SUCLG2, OPTN, MYO1C, PPIB, SSB, ETFA, GSTO1, FARSB, ANXA7, MYOF, CCT7, COPA, EEF1G, SLC25A3, LAMP1, VIM, API5, COL12A1, SLC3A2, GNS, MMP1, GBE1, P4HB, PHGDH, ATP5F1A, DPYSL3, HADHA, COL1A1, COL6A3, TPI1, XRCC6, DARS1, GNB2, HSPB1, ATL3, CALR, PCYOX1, CAPG, RRBP1, PDIA6, CAV1, HNRNPC, PPP2R1A, CAPRIN1, GSR, PCK2, ACTN1, CALD1, RAD23B, FN1, CORO1C, ANXA5, TWF1, SHMT2, DPYSL2, NUCLEOLIN, EIF2AK2, EHD1, ATP5F1B, UGDH, RCN1, ATAD3A, AHCY, MDH2, STOM, CAPN2, PRKAR2A, OGDH, ACAA1, ARCN1, YWHAE, PA2G4, SNX2, RDX, EEF1D, SRSF3, FH, G6PD, CCT4, YARS1, GLUD1, MARCKS, VPS35, MX1, ACADVL, RPN1, PLPP3, DNM1L, DDX3X, HEXB, MVP, P4HA1, SUN2, TOMM70, DLST, PTPA, CAPN1, CCT3, RPSA, RAN, EIF4A1, DYNC1H1, EHD2, LMNA, FSCN1, GPD2, FKBP9, RARS1, DPP7, ARHGAP1, PTGS1, KPNA3, TPM4, ECHS1, AP2B1, HNRNPK, MAP4, SRSF1, PDIA3, EIF3L, LMNB2, MSN, TOR1AIP1, CPNE1, ACTN4, CCT5, ENAH, CD9, RPLP0, PCBP1, SERPINH1, TCP1, CRYZ, SLC25A5, TXNDC5, DDOST, PARVA, EPHX1, TUFM, RPN2, NT5E, EIF4A3, ILK, HTRA1, PLS3, THY1, IDH2, DLAT, LMNB1, YWHAH, RPL12, ALDH7A1, PSMD12, VDAC1, PDHA1, SUCLA2, CORO1B, ANXA2, HSPD1, UGP2, HSP90AA1, SYNCRIP, RTN4, PSMD3, TMEM43, TFRC, COL6A1, SND1, HNRNPL, AKR1A1, SRPRA, OXCT1, WARS1, FKBP10
Column: 41598_2024_59713_MOESM12_ESM.xlsx-clusters-protein_name

Genes (309): SPTBN1, PHGDH, CCT4, SUCLA2, HNRNPM, NARS1, MARCKS, TCP1, ECHS1, SLC3A2, TKT, OGDH, TRIM25, ETF1, AKR7A2, FN1, RPLP0, ANXA5, DYNC1H1, ALCAM, ATAD3A, ANPEP, MDH2, GANAB, ANXA2, SQOR, PTPA, ANXA11, GBE1, CPNE3, EIF2S3, PCK2, TPI1, DLST, HNRNPH1, COL6A3, ZYX, NUCB1, XRCC6, RARS1, CAV1, MVP, TGM2, TWF1, NSF, PGD, YARS1, ACAT1, HADHB, FH, PGRMC2, BUB3, RCN1, TXNDC5, APEX1, SLC25A5, RNPEP, HNRNPR, AHCY, RPN2, COL6A2, EIF2AK2, ARHGAP1, ACTR3, RAD23B, ENO1, PTGIS, RUVBL1, TPM3, OPTN, DDOST, GMPPA, HTRA1, CAND1, GNB2, ILF3, SCCPDH, CRTAP, VDAC2, CAPN1, CD81, PSMD3, IPO7, KARS1, LMNB1, EHD1, AP2B1, FSCN1, PLS3, ACO2, DARS1, DDX17, SUN2, EIF4A1, MSN, EPHX1, CCT5, TMEM43, EIF4A3, GSTM2, FERMT2, PDCD4, EHD2, LDHA, CALU, ARPC2, PHB2, CORO1B, GLUD1, RPSA, NAPA, ACAA1, PTGS1, SYNCRIP, SLC2A1, SSR1, AKAP12, COL1A1, COL12A1, SSB, PDHA1, P4HB, GNS, MYH9, ERO1A, CCT7, PA2G4, MYL6, MYO1C, TAGLN2, FKBP9, ATL3, SYNE3, ANXA7, TALDO1, PDLIM1, LSS, TPM4, PABPC4, RPS27A, AHNAK, ETFA, LMNB2, ACTR1A, THBS1, ACO1, VIM, ACSL4, BSG, HSPD1, APMAP, ATP5F1A, YWHAE, HNRNPL, TUBB, FARSB, THY1, COL6A1, CRYZ, DPYSL3, CBR1, CD9, G6PD, FKBP10, NUCLEOLIN, PPP1CA, AKR1B1, MX1, YWHAH, GPD2, KPNA3, NT5E, DHX9, HEXB, TYMP, ENAH, H1-5, PSMD12, ANXA1, APOL2, ITGB1, RUVBL2, IMPDH2, EMILIN1, API5, VPS35, NUCB2, IARS2, TOR1AIP1, SERPINH1, TUFM, CAP1, PPIB, EEF2, LAMP1, OXCT1, UGDH, CALR, RBM3, WDR1, GSR, TGFBI, DPYSL2, MAP1A, PRKAR2A, DPP7, ILF2, TFRC, HSPB1, PLOD2, HNRNPC, SLC1A5, PALLD, CAPRIN1, SRSF3, MAP1B, PHB1, HSPA9, HSP90AA1, COPG1, PCBP1, BZW1, EEF1A1, ACTN4, P4HA1, PRDX6, FUBP1, ALDH7A1, CAPN2, RPL12, RPN1, RTN4, MMP1, HADHA, CFL1, SUCLG2, PARVA, MYO1D, MAP4, SCFD1, PSMC1, HNRNPDL, ADD1, CORO1C, IDH2, DDX3X, PCYOX1, SRPRA, RPL3, HSPA4, AKR1A1, OLA1, ACTN1, SND1, SLC25A3, XRCC5, ATP2A2, LMNA, SHMT2, ACTA2, RDX, GSTO1, SRSF1, PTMA, ACLY, PDIA6, PLPP3, CALD1, RRBP1, HSD17B4, EEF1G, MMUT, MYOF, ACAA2, USO1, EIF3L, TUBB2A, KCTD12, CTSB, ILK, CPNE1, VDAC1, UGP2, HNRNPK, CCT3, MFGE8, NDUFS1, DNM1L, CCT6A, TUBA1B, SNX2, WARS1, GNB1, PPP2R1A, HSPA1B, C9, LDHB, TOMM70, EEF1D, COPA, RAN, CAPG, PDIA3, ACADVL, CANX, ATP5F1B, STOM, ARCN1, DLAT
Column: 41598_2024_59713_MOESM13_ESM.xlsx-string_MCL_clusters-Unnamed_4

Genes (287): API5, MYO1B, SNX9, GPD2, STOML2, AHCY, MAP4, CAND1, PHGDH, ARHGAP1, SUCLA2, KCTD12, CTHRC1, FKBP9, P4HA1, PLPP3, CAPG, RCN1, MMP1, CALR, ATL3, VAT1, GLUD1, GNS, TPM4, EIF3F, PDIA3, ADH5, SLC25A3, ADSS2, AIFM1, SRSF3, PPIB, SRP68, PTPA, ATAD3A, DYNC1H1, VDAC1, PFKP, CRYZ, TPP1, DDX5, LMAN1, PGM1, SLC25A5, DLD, ETFA, RAD23B, EIF4A3, HTRA1, FKBP10, GFPT1, RAN, RPSA, OGDH, ATP6V1B2, CPNE1, MX1, HNRNPU, PARVA, PGK1, DDX1, RPS3, CCT4, CLTC, ACTN4, PPP2R1A, CTSD, PYCR1, RPS4X, CAPN2, SERPINH1, SYNCRIP, YARS1, PGD, PSMD11, ANXA2, RPLP0, EMILIN1, DLAT, PCBP1, CCT7, CD9, ACLY, AKR7A2, ALDH7A1, EHD1, ACTR3, PCYOX1, PA2G4, EEF1G, G6PD, LMNB1, YWHAQ, SRPRA, PCK2, UGDH, VPS35, EIF2AK2, TFRC, ANXA11, PEPD, LONP1, GSN, PFN1, DPYSL3, TUFM, SSB, DARS1, HNRNPF, LMNB2, PTBP1, LMO7, STOM, EHD2, DLST, NT5E, DPYSL2, IFIT3, CKAP4, COL1A2, TCP1, SHMT2, KPNA3, ILK, HSP90AA1, COL1A1, COMT, ATP5PO, RPN2, CCT5, SEC23A, IPO5, RPN1, HNRNPL, EEF1D, CAVIN3, MME, FLNC, PPP3CA, FLNA, RARS1, YWHAH, DDOST, UGP2, BSG, PSMD13, PSMD12, ITGAV, AKR1A1, HSDL2, TMEM43, ERP44, SNX2, AP2B1, LSS, DYNC1I2, TOR1AIP1, YWHAE, AKAP12, COL6A3, CORO1C, MSN, CAV1, PHB2, COPA, PGRMC1, ALDH18A1, CORO1B, ANXA4, RDX, TOMM70, FLNB, SARNP, TARDBP, CAPRIN1, VIM, SLC3A2, DPP7, GBE1, COL6A1, ACTN1, HSPD1, CAMK2D, LMNA, FASN, HLA-B, VCL, CCT3, EIF4A1, ANXA7, HSPB1, H4C6, GOT2, CSE1L, ANPEP, EPHX1, HNRNPK, RPL12, IDH2, H2AC8, ARCN1, IFIT1, FARSB, RBMX, ATIC, PDIA6, CAPN1, FSCN1, MARCKS, SNX6, THY1, MTCH2, NUCLEOLIN, TXNDC5, HADHA, PLS3, SDHA, CALD1, ACAA1, AP1B1, MVP, MDH2, MYO1C, ACADVL, ANXA5, XRCC6, SOD1, LIMA1, GPI, MYOF, FH, P4HB, PRKAR2A, DNM1L, RTN4, RRBP1, TGM2, FN1, P3H1, SUCLG2, VASN, FBLN1, OXCT1, ANXA6, LGALS3, ATP5F1B, APOL2, ATP5F1A, TUBB4B, TWF1, PTGS1, ERLIN2, ENAH, PDHA1, DDX3X, STX12, HEXB, P4HA2, HNRNPC, SUN2, CYP51A1, YBX1, GSR, EIF3L, CARS1, PRDX2, GSTO1, GNB2, SRSF1, PPIA, PSMD3, ARPC1B, COPB1, SND1, TUBA1A, WARS1, RBM14, RUVBL2, KPNB1, ECHS1, LAP3, OPTN, COL12A1, PSMC5, GAPDH, LAMP1
Column: 41598_2024_59713_MOESM15_ESM.xlsx-string_MCL_clusters_4-Unnamed_4

Genes (12): FAM20A, FAM20C, TGFBR2, IL6, TGFB1, MMP3, ENAH, TWF1, FNDC1, TGFB2, POSTN, SPARC
Column: 41598_2024_59713_MOESM17_ESM.docx-0-Gene

Paper: PMC11045870
